Gene lists read by software from the paper's tables and supplementary files (Rummagene). Names were converted to human gene symbols, whatever the organism studied; row order is not kept.

Genes (7): RBP4, CRABP1, DGAT1, TTR, CYP26A1, CRABP2, LRAT
Column: JAT-42-1921.nxml--Function
Caption: RNA was isolated with the Maxwell® **1**  Primer sequences used in qPCRRatHouskeepingRetinoids transport and metabolismRBP4TTRCRABP2CRABP1CYP26A1LRATRA signallingRxRβRabbitDGAT

Paper: PMC9804500
